Paper: PMC3515479
Source: Rummagene, which extracts columns of genes from supplementary tables. Genes are given as human symbols even where the study used another organism, and not in the table's order.

Column: 1477-5956-10-55.nxml--Protein_IDa
Caption: forms that were identified as altered in OA. These proteins are listed in Table **3**  Proteins identified in this work as altered in Osteoarthritis vs Control seraMW (Da)A1ATFETUAANGTAPOA1APOA2APOA4APOC3HPTHBBIGKCLAC2A2GLSAATTHY
Genes (8): AHSG APOA1 APOA2 APOA4 APOC3 HBB MRS2 SERPINA1
